Paper: PMC7323982
Source: Rummagene, which extracts columns of genes from supplementary tables. Genes are given as human symbols even where the study used another organism, and not in the table's order.

Column: pone.0235317.s001.xlsx-Sheet1-Group
Caption: 59589.04 Da. The predicted isoelectric point of Dof proteins varied from 4.77 to 9.92 (**S1 Table**)  Classification and characterization of cotton Dof genes.(XLSX)  Click here for additional data file
Genes (5): C2 C3 C4A C5 C6
